Paper: PMC11067031 (part 1 of 3)
Source: Rummagene, which extracts columns of genes from supplementary tables. Genes are given as human symbols even where the study used another organism, and not in the table's order.

Column: pnas.2317690121.sd02.xlsx-Sheet1-Unnamed_3
Genes (1396): SRD5A3, SMPDL3B, ARHGEF11, SLC12A7, PARP2, TBKBP1, RSAD2, FBXO16, STAT3, TECR, CREBRF, UBE2I, LTBP4, POMGNT1, TAL1, COPG1, REPIN1, C1orf174, NEK3, PLEKHG4, CATSPERZ, MFSD2B, ADGRG5, ATG2A, ITPR1, SCARA3, LY6E, ACY1, SPG7, YPEL2, NACC2, NR2F6, SLC26A11, IER3, BNC2, PNKD, DHH, FBRSL1, BTBD2, MRPL34, IL2RA, IL13, RAB35, ATP23, SPTBN1, ZC3H8, ZNF296, TADA3, MADCAM1, DRC8, PRAM1, SLC14A1, AGAP3, DMTN, LFNG, SERPINE1, RFLNA, CEP70, CTIF, RARA, ANAPC1, NDRG2, BCAN, MNT, TUBB4B, IRF2, MDM2, DUSP22, AHRR, STX10, MLC1, SLC25A30, HPCAL1, ABR, WDR81, C6orf132, RASSF3, TACC3, BMP1, VSIR, UBE2Q2, GATAD2A, HELZ2, CPT1A, XXYLT1, NCOR2, TGM2, ADAMTS13, SDE2, ABHD18, RREB1, EDEM1, NMUR1, ICAM1, APOBEC3H, RASSF1, RPL36, CEL, MANEA, EGR3, CDK5, KAZALD1, ANPEP, MED12L, SH2B1, ACKR2, LIMK1, ERN1, IFFO2, PEX14, SIN3B, UPF3A, TXN2, STK24, CORO1B, CEBPG, LATS2, KPNB1, UBP1, ASB1, TBC1D4, APOBEC3F, PHC2, EVA1B, IQSEC1, PRMT7, MAPK8, SPN, MIGA2, CRAMP1, BCOR, REN, MBD6, RNF122, FAM234A, TTL, MUC1, SPMIP11, GRK6, PWWP2B, AHNAK, IMPDH2, HOOK2, STAT5A, PDCD4, HPN, PCK2, COX17, ZFTRAF1, TATDN1, EPS8L2, CIP2A, BACE2, PIP5K1C, MMP9, ZGPAT, GDF7, NINJ2, C1RL, WBP4, SH3BP2, MAPKBP1, S100A2, TNS3, FUT7, SUCLG2, WT1, TM9SF4, CHKB, PIGQ, TMEM221, ALKBH7, MLXIPL, EIF4A3, CCRL2, SFMBT2, PTTG1IP, CISH, CDK17, RXRA, GUCY1B1, CXCR3, ARHGAP25, RASAL1, CSRNP1, TMIGD3, SGSH, SETD3, HDAC7, TEX264, HIBCH, LONRF2, RIPK1, TG, EPS15L1, GNG5, ADD1, PLCD3, DNAJB12, ERBB3, LGALS1, SLC25A35, MFSD8, COPS7A, ATP6V1E2, IMPA1, CCNA1, TTC39A, SLC11A1, TNRC18, ANKRD50, ZHX1, SLC39A7, NR2C1, C11orf21, GRAMD4, PLEC, ARFIP1, XKR8, ELOVL6, TMEM63B, ANXA6, HTRA2, DUSP10, KIF6, PIDD1, EGFL7, NHLRC4, ACBD4, SSBP4, PDE6B, GOLPH3, LSM4, SYNJ2, ACYP1, BICDL1, ECI2, INPP1, RXRB, SHANK1, APRT, RNASEH1, DENND3, RGPD8, FOXN2, SRCAP, AQP1, SNX24, ADAP1, CAP1, RIPOR3, HSD17B1, SLC4A8, SEC14L1, CLEC16A, RNF139, SORCS2, ZNF324, MOV10, CTDNEP1, NFATC1, RHOC, EPS15, DYRK2, ZNF341, SLC25A45, TMEM59L, DUSP6, ETFDH, ARPC4-TTLL3, SYNPO, TBC1D1, EBF4, CHD7, ZBTB7B, NBEAL2, KBTBD2, ASB6, APOBEC3D, ZNF385A, HECTD4, SLC25A15, RHOG, EFCAB13, PPP1R16B, JADE2, GRAP2, RNPEPL1, FLOT1, SP7, P2RX5, SMAGP, NXPH4, SMPD1, SLC7A5, PLCG1, ZNF821, CTCF, ANKRD34A, C4orf46, REXO4, ARL4A, IL21R, CYP1A1, ADAMTSL2, UBTF, ACADM, GLIS2, DENND6B, PAK4, SECTM1, PRR35, ZNF446, CIB1, PCGF3, NECTIN4, GSTO1, SUSD6, TSPAN32, IER5, ZNF664, PFN1, LPCAT3, DGAT1, LTC4S, USP20, PDCD10, EMC2, SIRT5, TMEM8B, GPATCH8, TPCN2, SLC38A10, ECSIT, TACC1, MID1IP1, FCRLB, PMF1-BGLAP, RIN1, DOK3, BCL2L11, SREBF1, ZFYVE16, CCNK, GBE1, FXR1, TEC, DRAM1, SAE1, JARID2, S100PBP, CDC42EP1, PTPRN2, SERTAD1, ERCC6L2, ZDHHC4, NYAP1, MTRF1L, PPP1R18, JUP, UPB1, BIN1, ABHD14A-ACY1, TP53I3, RPS18, GRK1, NECTIN2, BIN2, PTMA, ACOX1, KCNN4, TOGARAM2, TUBGCP2, NHERF1, MARK4, CAPS2, S100A6, HINT2, SHF, NDRG1, EZR, TMEM91, TOX2, PTPRCAP, MOB3A, UBXN10, VPS13D, LMNTD2, HYLS1, SMAD7, NRXN2, MAP1LC3B, ETFB, CCDC57, ZNF740, CYB561, MMP14, TLE2, IQCE, PEX2, MAPK12, SEC23A, SCYL3, NCF1, PCBP3, SLC4A1, NECTIN1, ALOX5, GNA12, NBL1, EPM2A, STK40, ORAI3, ELL, SMYD3, NXT1, STARD8, SLC66A1, TOMM40, FEV, ZFPM1, ZNF250, GFI1B, GP1BB, NFIX, CABLES1, CCNDBP1, EHBP1L1, BAZ1B, ZNF213, NCR3, ARID2, RAP1GAP2, SRSF9, EHD1, ARHGAP45, TRAK2, SSC5D, ABHD14B, FASTKD1, NEK6, SYN3, TTC38, KLRG1, SOCS1, NUTF2, GALNT6, PCBD2, CCND3, GLI1, TLE6, WDR13, FNBP1, TGFB1, CTNNB1, RASD1, ZCCHC14, SNX20, SUSD3, TMEM182, WFS1, PRIMA1, REV1, CD38, SLC4A2, NPRL3, IGLL1, WEE1, MTMR10, ATXN2, AFF1, FASTKD4, RHBDF1, CHRNA1, DNM1, CCDC174, SETD2, PXN, BICRA, E2F2, TBL3, DZIP3, MVD, PACSIN3, LYZL1, ESRRA, RAC2, XYLT2, MATR3, PCGF2, AKAP10, NDUFB9, NIBAN2, BOLA3, NFE2, MLST8, GDPGP1, GDF15, HMCES, SMIM12, POLDIP3, CTSD, RSAD1, TMEM263, SERPINB1, ABCC1, DUSP14, ZCCHC24, POFUT2, NFKBIA, TFCP2, FCHO1, CLSPN, NCOA2, MGAT4B, RNF146, PTAFR, ZNF672, MAD1L1, PPP1CA, DNAJB1, ECHS1, TMC6, C1orf116, KDM4B, TRAPPC10, STRADB, MNMIP1, BIN3, APOM, ARID3A, CDK13, CAPZA2, PREX1, GLUD1, HECTD1, PDGFB, COG1, CCDC102A, PLEKHA2, CYTH4, TNFRSF4, SFTPC, IRF1, ACACA, PPP1R37, PEBP4, NEURL2, DNMT3A, PHF19, SETD9, SIPA1, SERPINI1, EPN3, BCAP31, CIZ1, THEM4, SLC39A3, CDC34, LBH, TKFC, MYEOV, ABHD8, FRAT1, YY1, TXNDC11, NLRC3, CUX1, HHEX, BCKDK, DEAF1, WIPF1, ELF2, ERCC1, MAMSTR, BBC3, MAN1C1, FAM13B, MIEF1, UBA7, MESD, GATA3, BAG6, TRAM2, SUN2, MFNG, TMEM164, VWA7, ARL2BP, PARVB, SCMH1, FBXL19, KDM6B, CCDC200, ANKRD28, MAPK3, DOT1L, AHCYL1, TMEM250, AKAP19, ST3GAL2, POLRMT, FADS1, XRCC3, CCDC92, PCTP, POLR1A, PLCG2, ARAP1, CDC42EP4, ARID1A, C1S, SYT2, SCN1B, AKAP1, TSPAN18, PHETA1, CAMTA1, HSH2D, HNF4A, KCNQ1, ZNF827, MLLT6, SMIM1, C10orf105, ABCD1, COL23A1, SCUBE1, NGFR, SLC25A19, ELK3, TPT1, CKB, P2RY8, ECE1, SRF, NR2C2, PARP10, ZNF710, LYPLA1, RUNX1T1, SPINK4, C11orf71, SLC25A6, TAGLN2, ARHGEF19, SLC45A3, KRI1, QSER1, HACL2, ELF1, UBXN11, YAF2, PRELID3B, IQSEC3, COPZ1, SCAND1, DNAAF2, MICOS10-NBL1, FNDC11, SPATC1, ZDHHC17, HSD11B1L, PTK2B, DAZAP2, ENOSF1, KGD4, EBAG9, DCK, PLPP7, PGLS, FERMT3, MYL4, MYO18A, DENND6A, KMT5A, ZC3H6, RELA, AMZ1, NTRK1, CCDC97, FBXL18, HLA-DMA, SIL1, TMEM86A, ITGA9, THAP4, TWF2, ZNF44, AFF3, AIPL1, HIP1, SCRT2, XPR1, TBXA2R, USP3, CHRNE, SFTA2, AFG1L, FSCN1, PRKCE, ATOSB, PALM, SYNGAP1, RASGRP2, ZBTB20, BRD2, LZTS2, ENO3, OSBPL5, TEN1, NRL, NFE2L2, COX19, SPHK1, THAP6, CDKN2AIP, PYM1, VAT1, ZBTB21, YJU2B, DHCR24, ADCY7, SMG6, TMC8, STXBP1, NDUFAF3, STK11, NAMPT, TPGS1, ASIC4, ADAMTS3, POM121, NR4A2, M6PR, ISYNA1, CABIN1, PCNA, ARFGAP2, CD164, BABAM2, ZNF76, MARK2, TP53INP1, LRRC32, CSNK1D, MAP3K14, PLXNB2, CRTC1, PTGS1, RHOQ, TAF15, ARPC1B, TNFRSF10C, LEFTY1, RERE, MICALL1, PGBDF, ZBTB37, ODF2L, PPCDC, KEAP1, GFI1, KLF7, SKI, PPP1R13B, VPS9D1, SPATA1, PGLYRP2, ANKRD16, ARHGAP4, SLC11A2, NIBAN3, MGAT1, ARHGEF2, HIGD1A, NAE1, PIK3R1, NDUFS7, WNT10B, STING1, ANKRD11, JSRP1, C20orf203, SCN9A, GFER, KIF13B, LGMN, GNAQ, SEC24A, PEX26, PDIA5, ENO1, C2CD3, LTBP3, ACTN4, TGFBR1, ACTN1, GSE1, RIOK3, GAK, QSOX1, ZNF436, LYL1, DYNLL1, PDLIM7, DUS2, PTP4A2, GRK2, ZNRF1, EXOC3L2, SREBF2, PFKFB3, GPRC5C, TRABD, PODNL1, NUCB2, IER2, CXXC5, NR4A1, ZCCHC2, CENPT, LMBR1, IST1, TMEM129, FLT1, BHLHE40, HNRNPM, DIP2A, ZNRD2, PTP4A3, PRKX, ACAP1, ABI1, RPS9, STIM1, MSL2, NSMCE1, PLB1, IBTK, EIF1, GATD1, CAMK2B, PLCB3, LSM2, SPNS1, ATG10, N4BP2L1, TMEM44, TBC1D10C, LRRC23, TSPAN4, ARPIN-AP3S2, TOR4A, ERBB2, JUND, MINDY2, ZC2HC1C, ADCY3, B3GALT4, PER1, EXOSC4, SPAG4, RFX1, CDS2, CIRBP, BAIAP2, PBX1, SUSD1, PTPA, RBM38, HCFC1R1, ZC3H4, RNASE7, ATP6V0A2, LCP2, ATP8B3, B4GALT1, ZHX1-C8orf76, WNT11, SLC27A1, LTB, GCDH, KLC1, C5orf22, ZNF488, CFLAR, KAT6A, ABCA7, OSM, MRPS31, ATP10D, GPR160, GIPR, NIPSNAP2, CLSTN3, PCBP2, PPP1R9B, SQSTM1, TNFRSF1B, SMARCAD1, MFSD12, VSIG10L, DALRD3, SFXN4, FADS2, ACAA2, RASSF7, TNFRSF1A, TMEM62, MTHFD1L, NFATC2, FAM53B, METTL23, ZNF746, CRTC2, SMIM20, BRMS1, DGKA, B9D2, HSPG2, ZYX, DUS1L, MEF2D, AMPD3, TTC7B, ANKRD10, F2RL3, ZNF609, SARDH, C1orf226, KANSL3, PIK3AP1, KIFC3, GCLC, BST2, SLC35D4, CMPK2, TNFRSF12A, UBE2J1, RPS6KA1, SPATA20, CATIP, PEAK3, ARPC4, SHE, PTPN18, RIPOR1, ASB2, FZD5, LTBR, ARFRP1, GATA2, FMNL3, MICOS10, RMI2, SOX8, STEAP3, PUS1, GPR108, TMEM135, SMARCD2, CARD19, NLRX1, CTBP2, MSN, ARHGEF16, SLC16A1, RCCD1, RALGDS, DENND4B, ITPRIP, MYADM, CTTN, PIM3, CCDC120, TNFRSF8, C11orf24, ZBTB46, ZFYVE28, GAS2L1, NEFH, KSR1, RAB7A, JUNB, IL6ST, PYGM, PARK7, DUSP4, VARS1, MMP28, VAMP2, CLCN3, RPLP2, BCAM, PRSS57, CCDC69, TMBIM1, ESYT2, HLCS, DNAH2, GAB2, ZNF414, DNAJB2, SERPINB9, CELF5, LIF, SYPL1, NOL4L, TK2, MGST2, SLC37A1, TTYH3, IDH1, SEC14L2, ABCA2, CFAP161, MACROH2A1, SPSB2, B3GNT2, FKBP2, PRR5-ARHGAP8, ZNF706, PRR5, B9D1, ZBTB25, UGP2, DSCAML1, TBC1D10B, UBE2M, MYL11, ARIH2, SLC67A2, TMED10, LST1, RAB37, PLEKHA6, PRKAB2, MAPKAPK3, GSR, RBM7, TUBA8, FGR, INKA1, POLR1B, PIGL, BGLAP, SLC30A4, EIF1B, PLCB2, B3GLCT, KCNK5, RBM15, TLN1, ZFYVE21, GTF3A, PGPEP1, SLC40A1, MED8, CSAD, TDRD3, CYTH1, PTPN7, MBP, ADCY6, TRIM8, RNF135, TTLL10, RNF166, CAND1, SPRY2, CLDND2, RCHY1, ATP2B4, HS6ST1, ZNF775, SLC25A33, SERPINB6, AXIN1, HDAC6, REL, MOB1B, AP3S2, SPACA6, CTSA, S100A5, YARS1, SLC20A1, SGIP1, AAAS, ARRB1, CLTC, UNC5B, RNASET2, SPATA46, PTPRE, ANK1, RABEP2, TFAP2E, TRMT1, SZT2, TSPAN11, ZMYND10, STX3, MAFG, CTSB, MTHFR, EML2, SIAH3, HDAC10, SOS2, ANO9, RELT, SQLE, ZNF397, IFT88, P2RX1, SYCE2, CCR7, TNFRSF10D, STAT5B, SUFU, MFN2, HERC1, APOBEC3C, FOXK1, DYNLT1, HERPUD2, ATL2, KREMEN1, PECAM1, ARL8A, ZMIZ1, CD63, FHOD3, BTG2, CD2AP, BTBD19, MIEN1, MIDEAS, NOTCH1, SLC6A6, CLCN6, LMNA, CDC42EP3, FAABTP, TPM4, PCNX3, ISY1-RAB43, GM2A, KLF2, TBC1D22A, LASP1, MIDN, GADD45A, SSBP3, NFIA, ZBTB16, PPHLN1, ANXA11, LAPTM5, EXD3, C16orf54, COL26A1, CBFA2T3, MED9, HM13, FRMD8, AGTRAP, PKM, PAQR5, SH2B3, PUM1, COX5A, ZNF487, TPRA1, UPP1, HUS1, SMAD3, DROSHA, P2RX6, FBF1, FAM228B, ARFGEF1, CMIP, PTPN6, NDUFA10, MYO7A, CISD3, DRAM2, GP1BA, SORBS3, AKT1, GPCPD1, PNRC2, OTUD7B, FBXO31, LCOR, BMP2K, SHLD2, SH3BP1, ARID3B, RAB43, SCRN2, JMJD6, ZNF687, FBXO30, PTK6, HSPB7, INPP5D, ARF3, DCAF11, CCSER2, DDHD2, IPO5, ADAMTSL4, CDH23, TPM3, FUT1, PPM1A, PRDM10, PRICKLE3, USP53, RHOF, IL9R, FBXO46, ITGB3, DENND4C, MECP2, MAP3K8, SPNS2, DYNLT5, MBD2, CCNJL, ITGAX, PPM1M, CHD9, E2F3, RGS12, SLA, MVB12A, CREB3, NT5DC3, SYTL1, CDKN2D, MYO1G, ITPK1, CD82, CEPT1, NDUFAF6, SOD2, LAMA5, ABCB8, SLC9A5, SEC62, NUP210, RPS8, DUSP7, ELOVL1, RARG, VASP, RAI1, ZC3HAV1, XYLB, CEP85, ELP5, TIGD4, FBH1, KMT5C, MPG, TMEM88, HIVEP3, ACP5, COXFA4, NCOA4, AHDC1, NEMP2, SIGIRR, HDAC5, AUP1, ABHD2, LMF1, RBKS, GGNBP2, PLEKHH3, TESC, CTDSP1, RNF215, DDB1, UBE2E1, SPIRE2, MISP3, TSSK3, ADIPOR2, TOP2B, SPIN1, ANKMY1, MAPK13, TMEM120B, FBXL17, CHD4, ST6GALNAC6, SH3BGRL3, ANKRD9, MCRIP2, S100A4, CHCHD6, HES1, COX20, TMEM41B, HIVEP2, NAA38, PKN2, CACNA1C, PNKP, ZNF787, VPS26C, ARNT2, CCDC12, RAP1GAP, SOCS2, CLDN6, TMEM175, SNX12, ITPKA, UNC13D, TYROBP, CHKA, RAB3D, PRF1, NOXO1, CHD3, SSH1, LNPEP, ZBTB1, RILP, MACROD1, KCNAB2, RIN3, UNC13A, MRPL14, ICAM4, BAHD1, GUSB, USP9X, LAT, PA2G4, MRPL33, SAR1B, GSN, MSH6, ELMO2, NBPF19, MRC2, ABCG2, ATP11A, ECH1, CCDC88C, CHI3L2, RDH13, DENND2D, VDR, DDIT3, CSNK1G2, ALDOA, DLX4, STK10, TRIP10, IL2RB, ZBTB45, SPI1, PKN1, CYP4V2, PIKFYVE, HS1BP3, DGKD, STOM, MYH14, PLEKHM1, ESCO1, SH3RF3, FMNL1, PRPF8, SCAP, ZNF276, UTRN, KCNIP1, IL1R1, SGTA, FAM89B, ATP2A3, SH2D3C, CNBD2, ZNF627, SIPA1L3, PLEKHG3

Column: pnas.2317690121.sd03.xlsx-gene_list_-_2022-04-13T081711_1-Differentially_expressed_genes_between_PML_RARA_GFP_vs_Empty_vector_GFP_mouse_hematopoietic_cells_at_day_7_by_single_cell_RNA-seq
Genes (1674): IRAK3, TBC1D13, SLC26A3, TIAM1, UPP1, ABLIM1, CUTC, GBP4, MMP2, ACP5, MSR1, TCF24, EMP1, CFAP126, FUT7, CACNG8, SAPCD2, SSBP2, CNBD2, HR, PLEKHA7, AUTS2, PTPN7, PTK7, RASL11A, FLT1, THTPA, HACD1, DMD, ETNK1, ZBP1, ACKR3, EPS8L2, MST1, HMGB3, PLXNA3, CD27, DIPK1B, TPBGL, ABCD1, GIMAP8, HSPB1, STARD5, SLC46A3, LAIR1, DAB2, KDM7A, NLGN2, ABHD14A, SDC4, GRB10, MAP9, PLD1, CD99L2, ENAH, CIMAP1B, HFE, NBEA, RNF150, PRAM1, DUSP3, DDX25, GLCCI1, RBP1, ZDHHC5, ACOD1, TMEM231, TFEC, CD34, HLCS, USP11, CABLES1, SLC6A19, PLCD3, ATP1B1, BMP7, NEIL1, CTSD, DNPH1, MSH6, INPP5D, MECOM, TGM1, SLC9D1, PACSIN3, FAM20A, ITGA1, EVL, IL3RA, MRC1, F2RL3, PLBD1, TUT1, CAVIN1, PAK1, IL6R, DDT, ETS1, KIF7, PPP1R42, RDH12, PIP4K2B, SPP1, EPAS1, MINDY2, LY75, HEMGN, ENO2, ARFGEF3, TLE5, NAF1, KSR2, IQGAP2, CNNM2, CLDN1, TNFRSF1A, RAB4A, SERP2, FMC1, TRIM13, VMAC, SEMA4C, F5, TNFSF8, KCNN4, P3H4, TIFA, PBX1, RAB32, PIK3R6, TTC39A, ADCY3, PKP1, HGFAC, CYTH4, MTUS1, DRC9, HCLS1, SNX29, RYK, BCL6, TMC4, S100A11, ALPK2, PIGZ, NUAK1, SRXN1, SLC6A9, SFMBT1, PGLYRP2, HHIP, COCH, CD320, NOL3, TBC1D1, AK1, RAB38, COX4I2, CNP, CAMK2N1, CNPY4, FBXO2, RNF208, CSF2RA, GLA, ZNF276, MYLK, NKG7, NAV1, EGR2, MEN1, TOX, FHDC1, PLEKHA1, ADRB2, HRH4, THSD4, PRKCH, SOCS1, DUSP22, COTL1, CCDC74A, CEBPD, DUSP4, PARD6B, EPHX2, NRTN, GAS2L3, IL1B, DBP, DDC, RAI14, FAM219A, ARHGAP15, CERK, NRP2, DUSP14, FMO5, NBEAL2, CORO6, SNX18, RFC2, CD151, CD3D, HTRA1, CRIP2, SCMH1, LST1, LZTS2, CACNB2, DHRS1, LGALS9, GPR150, APP, AQP11, RABGAP1L, TGIF2, RPP25, TPSG1, CREB3L1, CDC7, FNDC5, SLC25A17, RGS11, EBI3, AMIGO3, TAS1R1, SLC52A3, CLEC12A, SH3BP2, MMP27, HAP1, BMF, ITGAM, WWC1, SGMS2, CTNNB1, APBB1IP, C1QTNF1, MAB21L1, PRDX3, HPDL, PDE1C, AMZ1, TFR2, SFXN5, CD300A, MPP1, MCEMP1, NHERF2, PLEKHG2, TAPBPL, IVD, SLAMF8, VCAN, C1QTNF4, TGFBR3, SOX12, NCAM1, B4GALT4, AAMDC, C1RL, TCF20, MPEG1, SPEG, TIFAB, TNFRSF4, FAAH, SLC7A6, TNNI1, FURIN, NOTCH3, PLXNA2, SGK1, DIP2C, EDEM2, DNAJC6, PLEK2, THBS1, CD101, CAP2, GRK2, LMO1, SNX20, NOSTRIN, HSD17B10, SLC27A3, RNF217, ACVRL1, KCNK13, CLEC5A, PKN1, BEX4, APEX1, UBASH3A, APOBEC1, ANXA5, ABCA13, LCK, DYNC2I2, TBXAS1, PROM1, ADORA3, DCSTAMP, HOMER2, RASGRP3, NXN, CD302, FAM3B, MYO5A, TIMP1, TMEFF2, NFKBID, TUT4, CTSF, TNFRSF21, SAPCD1, PRTG, CNTNAP1, ACTA2, TRAF1, LTA, ADAM15, TOM1L1, AQP3, CCL2, EPSTI1, DIABLO, HYAL2, PIK3AP1, ATP6V0D2, TMEM268, NCF4, KLF4, PPP1R3G, NUPR2, TIMP3, RAB6B, PID1, FGFBP3, ARHGDIG, FOXRED2, IL2RG, GSTA4, GAN, SERPINH1, APLP2, CCR5, COBL, RAB7B, SYT12, FOXM1, GCNT4, FHAD1, KCNG2, DPYSL5, ZFAND2A, B4GALT6, MITF, CD33, KLF1, IGSF23, DLG3, CCND1, ALAS1, CD300LB, TNS3, HTR1B, TRAF4, RRAD, RALGPS2, NME7, CTF1, GP1BB, ENPP1, PDZK1IP1, PIK3R5, TGFBI, FGD2, UNC13D, HCST, CXCL2, VCPKMT, FAM107B, SLC19A2, FST, KCTD17, MEGF9, NPM3, PAK6, UFSP1, SELENOW, GAP43, CH25H, CYP1A1, SVIL, TAGAP, SKAP1, YIPF2, HPS3, NRN1, NUPR1, SAMD14, GNPDA2, SLC25A35, NEURL2, RGS16, ALDH2, HSD3B7, MAP1B, AFAP1L1, IVNS1ABP, AEBP1, SNX31, TRPM2, GMFG, MAP6, ABCA1, CRIM1, DKKL1, FRMPD1, HS3ST3B1, ADGRG7, TPSB2, GNAI1, NPHP1, NLRP3, CDKN1A, SLC7A5, GDPD5, KIT, ZBTB10, ORC1, KIF21B, GPR162, MUC13, FAM234B, CARMIL2, MAPKAPK5, ACER3, MGAM, CTSL, ID3, PIGP, TRPV2, H1-10, PHLDB1, FOXO4, CYB561, PEDS1, NUCB2, IL1R2, ITGB2, GDF15, TUBA8, PLD3, AOAH, CUX1, RASSF3, TM7SF3, ANTXR2, CLEC10A, PPARGC1A, PTPN6, AP1S2, HS6ST1, AHR, NAT14, CPQ, CNGA1, SRC, CITED2, LMF1, ASB17, PLAT, FGF11, ARL11, IKZF4, VSIR, IGF2R, NAPSA, ADAMTS5, E2F6, NUDT4, SMPDL3B, RORA, DMKN, PTPRN, ADAMTSL5, SLC38A12, GRIA3, CCDC180, IL33R, CALCRL, SORL1, PLET1, RTN4IP1, CHCHD10, LSR, GOLM2, IVL, PDLIM1, RCN3, ABCC5, P4HB, COQ8A, TFRC, LEF1, RARRES1, LRRC25, TMBIM4, SLC66A2, STC2, C1GALT1, IGFBP6, DENND1B, CEBPA, SV2A, CHRNB1, SPCS1, PRXL2A, SHTN1, EEF1A1, CHRNE, SHISA4, PFKFB4, BLTP3B, FGD4, IL13, EPCAM, SOX4, ZCCHC24, BST1, CHN2, RUNDC3B, CTDSPL, MUC20, MAP7, OLFM1, TMEM215, TTC28, TNFAIP6, PCOLCE, ANGPTL8, P2RY1, FAS, MRPS31, CD53, CSGALNACT1, LPAR1, SYT5, SEPTIN6, AVIL, ESRP2, LASP1, GGT7, BATF, PLCXD1, INPP4A, GPR160, RAC2, HACD4, HSPBAP1, NRP1, TFPI, SNTB1, KLF2, PDCD1LG2, TGFBR2, PMEPA1, PTGDS, NDUFC2, PDE4B, MCTP1, PELI2, CLEC4E, POMGNT2, IFT43, SEC11A, ADD2, TLE4, COL6A1, EXT1, TGM2, GALM, CALCOCO1, PLXNA1, CD300LF, TMEM259, CSF1R, PDE1B, TREML2, CLEC1B, NRBP2, ODC1, ST6GALNAC5, RAB27A, VLDLR, CGREF1, TBC1D4, GPRASP3, WDFY2, OSBPL8, EEPD1, PDK2, KAT14, RGS9, CCDC92, ITGB6, DSP, ACP3, RBFOX2, FRMD5, RAP1GAP2, MAP3K9, PAM, NAPEPLD, ESYT1, LDLRAD4, CTSH, KRT83, SECISBP2L, ANO3, NR4A2, PPP1R15A, OLFML2B, MYH14, CACNA1H, ITGB3, NIPSNAP1, GFPT2, TUSC1, HADH, RASSF5, SLAMF9, EPOR, MMP9, CCDC88A, WDFY4, NECTIN2, SLC9B2, ZFHX3, IRF2BP2, CERCAM, COQ8B, PTPRCAP, CACNB1, NRARP, OSBPL3, ISG20, LIPA, LRRC1, RAB3IL1, MDGA1, LONRF1, TMTC2, SYNC, MLKL, EFNB1, GAS7, TRIM16, SUCNR1, KLHDC8B, MSRA, ICAM5, TUBG2, ALKBH4, SAMD11, FAM174B, CLEC6A, PHLDB3, KCTD6, ALG3, PIGO, TAX1BP1, MAPK11, TOP2B, AGPAT4, SLA, SIPA1L1, PIK3CG, PIGA, ARHGEF3, PANX1, ZFPM1, GPNMB, CELSR1, SIRPA, CTSW, MTHFD2L, EHD2, RFX2, SUGCT, LMTK2, FBP1, IGF1, SLC39A14, PKP2, LRRK2, PLEKHO2, TKTL1, TANC2, TNFAIP2, ADGRA1, ATP2B4, FRY, MGST1, CASP6, PRR5, EHBP1L1, EXOC3L1, AFF3, SOCS3, PROCR, CLDND1, PDE7A, WHRN, MARCHF8, TRPC6, ITGAE, MSL3B, EFEMP2, TSLP, BTG3, CXADR, PDYN, CCNJL, PRPF38A, PGA5, GSTT1, KIF1C, SLAIN1, TMEM163, UNC93B1, GRTP1, GRHPR, NEB, IL2RA, SIPA1, FADS2, MBD6, CD7, CFP, IMPDH2, SLC19A1, HVCN1, GSTM1, ANGPTL2, FADS3, PLCG1, RUSC2, ROCK2, FCMR, GBP2, NAGLU, NAAA, NR4A1, CCDC112, RHOBTB1, FANCB, ENPEP, LPL, IPCEF1, RAB3IP, LYST, GIPR, TMEM108, PSTPIP1, RAB11FIP1, APOO, DBN1, SELL, AHCY, RNF216, CD177, HSD17B1, MOB3B, TMEM121, PLEKHO1, SNRK, CNN3, OGFRL1, CLU, PLPPR2, CRISPLD2, TRIB3, DNTT, IL9R, ITGB4, IL36G, MERTK, ARMCX1, FGR, S100A9, CITED1, TTC39B, HDGFL3, CCDC125, SPA17, DHRS9, ZNF235, ATP1B2, HSBP1L1, INPPL1, CASTOR1, CRYBG1, TMEM158, MFSD2A, HYCC1, CALD1, FBLN1, TUSC3, DYRK1B, TMEM59, FXYD4, PPP2R5A, HRH2, BTLA, TNFSF11, CLCF1, SYTL2, MRPL24, CCL17, HIVEP2, GALNT18, NRGN, AGO4, AARS2, ITIH5, KANK2, SEMA4A, ARL6IP5, GNA14, NEIL3, SEPTIN9, CNIH2, PLXND1, VWA5A, SEC14L1, ST14, TPP1, ARHGAP6, CDC42EP4, SLC60A1, GPCPD1, MACROD1, DSTN, GALC, ADGRE5, DACH1, PDIA4, PCDH1, F13A1, VILL, KIF18B, RASGRF1, ANXA1, WNT10A, HIPK1, MALT1, ADGB, ARMC7, NOD1, ENC1, B4GAT1, MEIS1, SLC50A1, M1AP, ARG1, LY6E, NOTCH2, CD300LD, KLC3, MAPK13, NFS1, ARMCX4, PSAP, SHROOM3, IL1RN, ARAP1, IGSF6, SAP30L, ARHGEF12, NSMAF, CD180, DMWD, SPTB, TM7SF2, BCL2, APPL2, FAM110B, CTXN1, CPT1A, ASAP1, APLP1, FAM222A, MCHR1, TMEM154, ARID5A, F11R, ERN1, TUBB3, RGS12, PPT1, ITPKA, IRAG2, P2RX1, DSE, PODXL, RAD51B, PIM2, PTAFR, POLR2G, MUC1, RHEBL1, NFAM1, GSDME, GDI2, JUP, FABP5, HACD3, KLHDC4, SEMA6B, CNOT12, ICA1, ZBTB18, KLHDC1, SDC3, FEZ1, A4GALT, LTB, CAMP, HECW2, BRI3BP, LANCL1, GPR65, INHBA, CD48, TMEM176A, ACER2, ME1, RPGRIP1, PPIC, SLC6A8, CPT1B, EMB, RUNX3, LY6G5B, CFAP43, COL27A1, SYNE1, EHD1, PMAIP1, EPHA3, GAPT, UBALD1, DYRK3, CBX7, PLEKHG5, TSPAN9, ARL6, SLCO4A1, SMOX, VDAC1, SMIM1, S100A8, NCR1, SLA2, IL2RB, CD300LG, RBPMS2, KCNC3, ISG15, C1QB, FUNDC2, LYPD6, ARHGEF28, TTC3, SUSD2, PLSCR4, TMEM191C, SPNS2, NDFIP1, FKBP3, GBP7, CUL7, PLA2G12A, TREM2, LPCAT1, BCAM, HCFC2, MEIS2, GALNT10, TNFRSF18, GPR174, CREM, G0S2, TARM1, HEG1, ETV4, SELENBP1, ARG2, STK17B, SLC31A2, VKORC1, HDAC1, GLG1, ASF1A, SHE, P4HTM, ITPRIPL2, KDM5B, DHCR24, BACH2, RBPMS, GOLM1, ITM2A, TNFSF4, CAPRIN2, GIPC2, SLC6A4, CPB1, ACTG1, TNIP3, NDRG2, LILRA6, GNGT2, APBA1, PTPN18, RAMP3, ASPH, TDRD7, POGLUT1, SIRAL1, PRPH, PAPSS2, BASP1, METTL27, PPM1H, SLC7A11, CSRP3, TSHZ3, TMEM107, IQSEC1, RSAD2, CTNND1, SERPINF1, KHNYN, PLA2G7, PHPT1, BSG, GBE1, ECM1, AREG, STK10, CHAD, ASPRV1, DGKI, BBS2, DDX28, GSTT2, SYNGR1, NREP, PLSCR2, TREM1, MNS1, MATK, LGALS3BP, PLAU, TMEM170B, OPTN, HNRNPLL, INTS6L, CEBPE, GCNT2, DEFB1, DDOST, MAFB, HCK, LRP1, EVPL, MAFG, FBLIM1, GRM6, NLRC3, CYBB, BICDL1, NEDD9, PDE4DIP, MMP25, PDLIM4, GSTM5, ARID3A, RPRM, PDGFRB, POGLUT2, CCS, CAV2, CLEC11A, SMPDL3A, SAMD9L, SOCS2, TMCC1, LEFTY1, MARCHF1, REL, HEBP1, CSRP2, MAD2L1BP, LGALS7, KCNAB3, PLSCR3, KMT5A, CD248, AFDN, NDST2, CD14, AFAP1, PRKD3, SH3KBP1, CD36, MYO7A, THY1, PLEKHF1, RGL1, ARHGAP20, SEMA4D, ZNF318, ABI2, MXRA8, HSPA2, CD55, NPY1R, FN1, MAPT, SPRED3, SH2D5, PERP, RFLNB, COL15A1, RASGEF1B, HS3ST1, TMEM98, PFN2, MGARP, CD276, TGFBR1, NMD3, SSH1, AMIGO2, CD160, GPR84, CCK, CDKN1C, ELL2, B4GALNT4, HDAC5, ADGRL2, SCD, ARHGAP24, GZMB, HERC3, ITGAX, HSPA12B, PLOD3, ACE, PPIA, KDSR, IL15, MAML2, MAP1A, PLCB1, PKIB, ABI3, GPSM2, MEX3A, GBP6, SLC25A3, FGF3, CCR3, IRAK1BP1, SPINT2, TNFAIP3, MBOAT1, RHOJ, AMOT, APOA2, EYA2, IGSF8, HDC, LDHD, METTL26, LTF, ATP8B4, MCM3AP, CTTNBP2NL, WDR6, PDXK, SSR2, P2RY6, PLEKHH3, TPSAB1, CITED4, KLHDC2, AP3S1, ARSB, BFSP2, ALDH1L1, ACSF2, LAMB3, MGST3, PTTG1IP, GRK5, CEP97, TMEM53, SLC45A3, AMIGO1, PTGER2, SEMA6D, TIPE3, ALOX5AP, RAMP2, MAP4K1, KCNE3, BPHL, KRT19, CEP126, KCTD2, ZRANB3, ITPKB, CTBP2, ST8SIA4, SF3B4, NCKAP5L, RIN3, SLC30A2, PHACTR4, FSTL1, BEX3, NKPD1, CCDC40, EHBP1, DRC1, IZUMO4, FPR2, CD44, FPR1, IL18BP, TAPBP, TYROBP, CEBPB, SRD5A1, NEDD4, PXN, FAM43A, CYBRD1, PHACTR2, MDFI, SLC15A3, HPSE, CCR1, RYR1, ACADSB, S100A10, CLEC4D, IRS2, RGS9BP, IL5RA, LRRC51, MGST2, PCBD1, CRTAP, SLC29A1, CASS4, MAMDC2, PAG1, WDFY3, MESP2, SPSB1, TRAP1, TRAF3, MAOB, FHIT, DNAAF3, F2R, CAMTA1, ANKRD27, CD74, IDS, CBARP, IL21R, NRIP3, PREP, TCIRG1, LYL1, NDRG1, NHSL1, GIMAP6, CYRIA, TAF9, GATM, MTSS1, ADPGK, NCF1, KCNJ2, CXCR2, GIMAP1, IL18R1, ATRAID, GRIK5, NECAB3, FCER1A, FAM216A, PTPRO, CYB5A, SNCG, PALLD, SCNN1A, JAG2, NT5C3A, C1QC, TOMM6, DDB2, MLPH, RAB34, BATF3, SACK1H, ZHX3, ENTPD1, PDE8A, CPNE7, HSF4, SGPL1, RIN1, F2RL2, TUFT1, TMEM176B, DPP7, EVI2A, MSRB1, SSBP3, EFNB2, GEM, GPR141, LAG3, SMAP2, ATP8B1, CRB3, PPTC7, DUSP2, PGR, MYO1F, ECE2, LAP3, MPZL1, THRA, REC8, CPA3, EPB41L2, GAS2L1, LHFPL1, CD81, ARHGEF25, DNM3, BLNK, FGF2, RASSF6, OOSP1, CEACAM16, ACTN1, ZWINT, ALOX5, TNNI2, SERPINE2, CEACAM1, TSC22D1, RSU1, GP5, NBDY, TRIM46, THEMIS2, C5AR2, NTN4, GSE1, ARHGAP28, COX6B2, FCGR2B, P2RY10, SH3PXD2B, CCDC102A, IRF5, ADGRG3, SLC27A4, PGLYRP1, LTBP4, ERMP1, LRG1, FHIP1B, REEP6, CAMTA2, WIPF1, TUBB2B, PRUNE2, PAIP2, SPRY4, KLF9, ASPNAT, TMEM217, TRIM7, PILRA, NR2F6, HABP4, SALL2, SPI1, ACHE, FAM117A, TMCC3, TMEM151A, SNX9, ECE1, ALDH3B1, ABCD2, SLC12A6, IRF6, RFK, PRKCB, FCGRT, MATN1, MARVELD2, IGFBP7, SKP1, PARM1, CDC14A, CXCL16, LAMB2, FKBP1A, VWF, PLXNC1, SLC22A15, MXRA7, SMYD3, AHSG, RGS18, BIRC3, TNFSF13B, PPP1R3B, PTPRF, IGFBP5, SLC35D1, PRKCD, WNT10B, FRMD6, WDR35, PRTN3, TULP3, ENTREP3, ANKRD22, HGF, COP1, HRC, ERMAP, PDE2A, ATRNL1, CCNB1IP1, HPGDS, WLS, DNAJA1, CLDN15, HCAR2, MS4A2, RHOD, BNIP3, RASA4, EHD3, PLOD2, SELENOP, RNF180, CALY, C3AR1, RILPL1, CTSS, CREB3L2, MMP12, GRIN2C, ALCAM, B3GNT5, OTOP1, NEK8, RAC3, TMEM150A, JAML, TNFRSF12A, LNPK, GCHFR, DPP4, FGFR1, SLC40A1, MYCT1, TBC1D2, NTF4, CBR3, GMIP, PADI4, COX7A1, CD24, POLG2, PBX4, SEPTIN1, FOSB, LXN, RANGRF, CYTH3, SLC7A2, ICOS, CCR2, C1QBP, DOK3, DISP2, PTGER4, SKAP2, EGR3, NDST3, STXBP6, PLOD1, SLC6A6, RNASE6, MMP8, IFNLR1, PLEKHG1, MTURN, SYK, JARID2, RIN2, PTGIS, ICAM4, G6PC3, MOSPD2, GZMA, TMSB10, MNMIP1, REXO5, PIK3IP1, IL16, PDE10A, CHPT1, GP9, GFI1B, HIP1R, PADI2, GDA, EEF1AKMT1, ZEB2, GLO1, B9D1, SPNS3, KLF3, GRN, ARHGAP11A, DENND1A, ANPEP, AMPD3, CDH2, NFE2, CDKN2A, CMA1, SELENOM, SKIL, SYCE2, PXDC1, MAPK12, MCF2L, TTLL3, CCN1, ACO2, ELOVL5, RNF43, RGCC, LSP1, CADM3, SHMT1, DGAT2, FBXO36, PPM1J, GP1BA, SERPINE1, GPX7, FERMT2, PSTK, ALDH1A3, NPDC1, PPP1R18, GNPNAT1, FGL2, ITPR3, SLC29A3, KIF3A, NLRP12, TMCC2, SLC6A12, P2RX7, NGLY1, GADD45G, PACSIN1, IGF2BP3, ATP7B, RP2, NFIB, FAM53B, EID2, BMX, ALOX15, ARID5B, F7, MR1, CAMK2D, SERF1A, TIAM2, JAKMIP1, PRDX4, HNRNPA1, C5AR1, OTULINL, ABCB10, CNKSR3, ASB13, VGF, NOC4L, ABCG2, GCNT1, RSPH9, ADORA2B, TBX21, TMEM43, SLC75A1, AMDHD1, SLPI, MYL10, ST3GAL5, MAOA, OGFOD1, PPBP, MYOF, LIMA1, IGFLR1, PCSK4, ARHGEF40, FMN1, HADHB, SCN11A, CD52, BTF3, LIN28A, ECHDC3, PLGRKT, EGFL7, MAP3K4, PPFIBP2, HMGN1, SEC14L2, ADGRG1, HS6ST2, SLC6A13, TLR4, ERGIC1, TESK2, ABCA3, EVA1B, CSF3R, VIM, TCF7, BAIAP2, POLN, TRIP6, CD93
